Paper: PMC7518621
Gene lists read by software from the paper's tables and supplementary files (Rummagene). Names were converted to human gene symbols, whatever the organism studied; row order is not kept.

Column: pone.0238819.s001.docx-0-Sample
Caption: fluorescence intensity of the micropatterns correlated linearly with the concentration of the labeling Ab (**S1 File**)  Correlation of fluorescence and micropattern concentration.(DOCX)  Click here for additional data file
Genes (6): ACKR2, CENPX, DIO2, DIO3, MAB21L3, UBA7
